Gene lists read by software from the paper's tables and supplementary files (Rummagene). Names were converted to human gene symbols, whatever the organism studied; row order is not kept.

Genes (25): AXL, COL9A1, COL27A1, BRAF, CSF1, COL9A3, DNM2, EGLN1, CREBBP, ARNT, CACNA1A, COL4A2, EIF2AK3, COL5A1, EGR1, ARHGAP35, BTRC, CHD3, BMI1, COL4A3, BAX, CITED2, DSCAM, CACNA1C, AR
Column: 41598_2023_30536_MOESM7_ESM.docx-0-SCLC_CD56_CTC_gene_signature
Caption: leading to the identification of 22, 17 and 9 hub genes respectively (Supplemental Table **S1**)  Supplementary Table S1

Genes (25): KALRN, ERBB2, MDM2, MAP3K12, INSR, HCK, KMT2A, KMT2E, HIF1A, MECP2, HIF3A, HIPK2, JARID2, HDAC6, ITGB1, ESR1, INSRR, MED1, ITGAV, KDM5B, EP300, EPHB1, LRP6, FZD5, LAMC3
Column: 41598_2023_30536_MOESM7_ESM.docx-0-SCLC_CD56_CTC_gene_signature_1
Caption: leading to the identification of 22, 17 and 9 hub genes respectively (Supplemental Table **S1**)  Supplementary Table S1

Genes (25): PLCB1, SIX4, SMAD4, PARP1, NR4A3, STAT5B, NF1, TP53, NRG1, PRKDC, PRKCG, PTPRS, WNT1, ROCK2, PROX1, PIP5K1C, MEIS1, YAP1, ZBTB7A, STAT3, MTOR, TSC1, RUNX2, TRIM28, PTK7
Column: 41598_2023_30536_MOESM7_ESM.docx-0-SCLC_CD56_CTC_gene_signature_2
Caption: leading to the identification of 22, 17 and 9 hub genes respectively (Supplemental Table **S1**)  Supplementary Table S1

Genes (22): NRG1, KMT2A, BAX, AR, NR4A3, MTOR, STAT3, ARNT, EP300, HIF1A, BRAF, SMAD4, TSC1, TP53, ITGAV, STAT5B, CREBBP, MDM2, ESR1, NF1, DNM2, ERBB2
Column: 41598_2023_30536_MOESM7_ESM.docx-0-CGC_CommonGenes
Caption: leading to the identification of 22, 17 and 9 hub genes respectively (Supplemental Table **S1**)  Supplementary Table S1

Genes (17): ERBB2, CREBBP, EP300, KMT2A, STAT5B, AR, STAT3, TSC1, SMAD4, NRG1, NF1, MTOR, ESR1, TP53, BRAF, MDM2, ARHGAP35
Column: 41598_2023_30536_MOESM7_ESM.docx-0-IntOGen_Mutational_DriverGenes
Caption: leading to the identification of 22, 17 and 9 hub genes respectively (Supplemental Table **S1**)  Supplementary Table S1

Genes (9): BRAF, MTOR, PARP1, ERBB2, TSC1, EP300, MDM2, CREBBP, TP53
Column: 41598_2023_30536_MOESM7_ESM.docx-0-MyCancerGenome_SCLC
Caption: leading to the identification of 22, 17 and 9 hub genes respectively (Supplemental Table **S1**)  Supplementary Table S1

Paper: PMC9984363
